Paper: PMC12233310
Gene lists read by software from the paper's tables and supplementary files (Rummagene). Names were converted to human gene symbols, whatever the organism studied; row order is not kept.

Column: pone.0326305.s005.xlsx-Sheet1-Molecules
Genes (870): SLC1A3, DGKK, EPHB2, RPS6KB1, B4GALT6, PCDHB5, ALCAM, BDNF, FTO, LINGO1, EMC10, PAK2, BCL2L1, ARL3, CHRNA7, CELSR1, PLD1, SLITRK4, LAMA1, LHFPL4, CX3CL1, MAPK8IP3, PITX3, STMN2, GNAT2, WNT7B, ATXN10, LINGO2, MYO5B, NOS1, RPGRIP1, L1CAM, HTR6, PAK1, RPS6, BMPR1A, STK25, CNTN1, TOX, FCGR2B, HSPB1, EIF2B1, PDE6C, KALRN, VGF, INPP5J, MTMR2, HTT, GPRC5B, CRMP1, SYNPO, BTBD3, TREM2, ITPR1, IGSF21, LRRTM4, SPARCL1, DLX5, DLGAP3, TBC1D24, YWHAZ, NRROS, FARP2, MAP1B, AMIGO1, DLX1, ATCAY, FGF5, PCDH8, GPR37, CAMK2B, ELAVL4, CNTN2, FES, RASGRF1, NTRK3, LNX1, PTPRF, ATP1B2, EFHD1, FAM107A, ALK, ARHGAP5, MAPK9, NTM, TUBA1A, SEMA4A, MAP2, FLRT1, SULF2, PARD6A, LIMK1, SFRP2, IGSF9, BCL11A, PPFIA2, CAMK4, ATP6AP2, COL25A1, SOX11, SS18L1, SRRM4, SEMA6A, CACNG7, SNX1, RIT2, GATA3, SNAP25, SPOCK1, CNP, CSF1R, PPP1R9A, CDH10, PLD2, PTGS2, VIM, LHX6, CAMK1D, MAPK8, EPHB3, CX3CR1, ANK3, FGFR3, LHX2, LGALS1, DRAXIN, CYFIP2, ELK1, DPYSL3, HIVEP2, EXT1, LAMC3, NEFL, SHANK2, NR3C1, RALB, MRTFA, RPL4, SLITRK1, ROBO2, SLC9A1, S1PR2, RAPSN, BCL11B, PAX6, PPP3R1, NR4A2, MYH10, ARHGAP44, NTN1, ADAMTS1, BICDL1, GDI1, SORBS2, CADM1, NR2E1, SEMA3E, MYRF, CDK5R2, GNAT1, LZTS1, SDC2, UBQLN2, AUTS2, ADGRB1, RAPGEF4, OLIG1, DTNBP1, SRCIN1, SHANK1, RNF157, AKAP5, IL1RAPL1, LBX1, BBS4, PLP1, LRRC7, AGAP2, OPHN1, ADAM19, TIAM1, SSTR3, CPNE6, ADAM17, NCS1, PAQR3, FYN, MAP4K4, EPHA8, CPT1C, SYT1, CAMK2G, PTBP1, RAPGEF3, MINK1, RANBP1, KAT2B, HAP1, CDK5R1, TRIP6, CDKL3, HDAC11, PITPNA, GRM5, VIP, CNTNAP1, RASAL1, EPHB1, DPYSL4, MYO6, DNM3, NR4A1, KIF3A, KIF13B, TRPC1, P2RY2, OLIG2, LRRTM1, STMN3, TGFBR2, NEUROD6, WASF1, KIRREL3, DCLK1, THRB, CAV1, SEZ6L2, MGARP, ARSB, DCTN1, SCAP, ADGRE5, SCARB2, SYNGAP1, CPEB1, MSI2, TNIK, NFATC4, RS1, SPTBN4, CRTC1, PTK2B, IFT56, ACAP3, BMP2, GNAL, MTSS1, CACNA2D2, PTPRE, THRA, SLIT2, PTK2, PPP1R9B, RIMS4, NPAS4, ARHGAP33, SEZ6, BASP1, ITGB3, TET1, STIP1, CDKN2A, BAX, RHOA, TRIO, SERPINE2, GRK1, CHRM1, SS18, SYNE1, TENM3, FLOT1, RORB, GFAP, ATP7A, SEZ6L, SYN2, SERPINF1, CNTNAP2, AIPL1, TRIM46, ADAM10, UNC5C, SEMA7A, NTNG2, POU3F2, PFN2, SLIT1, GALNS, EFNB3, EGR1, ZDHHC17, CD38, CHL1, EFNA2, RTN4RL1, ARK2C, FEZ1, DLX2, LTK, MYO5A, PAK6, NCKIPSD, PRKN, NEU4, ATXN1, LAMA2, GPRIN3, LRRC4, DRD1, PTPN5, CPEB4, CAMSAP2, CAMK1, VSTM5, CSMD3, MBOAT1, IL33, FNTA, DVL1, CDKN1B, CBLN1, NTNG1, SMAD4, MAPK8IP2, SDK1, ST8SIA4, ADGRG6, SH3GL2, NGFR, ARHGAP32, ZBTB18, CAST, THBS2, CKB, IP6K3, RIMS3, TRPC3, PHACTR1, NSG1, GLI2, CAMK1G, ATF1, CADPS2, SULT4A1, ADCYAP1, PMP22, DLK1, MYT1L, PIK3R1, BRSK2, SIX3, ROR1, PXN, UNC5A, NKX2-2, ELFN1, LYN, EPHA5, UNC13B, SOX10, LGI4, RAB3A, TSPAN2, SHANK3, KCNA3, ASIC2, NYAP1, CAPRIN2, ARHGEF15, PRKAA2, RPS6KA3, MMRN2, KCNJ10, MYO16, ESR1, IGF2BP1, PCDHB2, PRKCE, RHO, PREX2, CFL1, SNCA, GRIN2B, NANOS1, FUT9, PBRM1, FLRT2, CACNG2, PDZRN3, SEPTIN11, WDR47, SCN1B, SLITRK5, CAPRIN1, PREX1, SHH, PCDHB3, LRTM2, BOC, SLC17A6, SLITRK3, BMP7, MRTFB, PTPRO, GABRA2, KCNJ6, GABRB3, NR2F1, SVBP, PSD, NCAN, RELN, TRIM32, TRPC5, SPIRE1, BAIAP2, RHOB, APBB1, CPNE5, CDKN1A, OPTN, SNTA1, SOX21, TMEM108, MAP6, PIAS2, NDRG4, MEN1, REM2, SLC17A7, RGS2, TGFB1, AGRN, NGB, KATNA1, ENC1, GPC2, DOCK10, GPM6A, FOXG1, CDK5, NRN1, DCC, PROX1, SLC23A2, S100B, NPTXR, MYCN, ADGRB2, SFRP1, SNCB, SYT4, TMOD1, EPHA2, LRRC24, RAP1A, P3H1, GRIA1, RGS14, RAPH1, ACTL6B, BRSK1, KIF3C, ACSL4, OLFM3, TPPP, ARHGEF7, CAPNS1, ARHGEF25, NRG3, PRKCG, EEF2K, STMN1, NCAM2, RPS14, CTF1, SNX3, CDH2, PALLD, UST, FGF9, CRH, TGIF1, ULK1, RYR2, NRL, UPF3B, CACNA1H, ACE, PRSS12, HGF, PRPH2, LRTM1, TMEM59, ITM2C, WEE1, TYROBP, RALA, ITGB1, KLK6, SH3GLB1, SNAP91, ATP8A2, ASCL1, CLU, ADAP1, F2R, NR2E3, FSTL4, AGER, CTNNA2, ZDHHC15, ERBB2, NRXN2, TRPM1, EGR3, INHBA, ITPKA, RAC3, RYK, VWC2, SEMA3C, DPYSL2, ATRN, CFH, ADCY3, ADGRL3, WNT7A, SYT17, PDGFB, THBS4, EPOR, CDH1, RIMS1, ZDHHC8, GIT1, SGK1, AHR, B2M, SYN1, HRH2, PPP2R2C, AGT, CBLN4, EIF4EBP1, PIK3CD, CXCL12, RTN3, NRXN1, MCF2, SOD1, ENTPD1, LRRC4B, IL1RAP, EEF1A1, NRP2, EPHA4, FGFR2, GPHN, CIT, FOXO6, HDAC6, NIN, SRC, SHC1, RND2, LRRN3, OXTR, ECEL1, VSX2, CLSTN1, ELMO1, BSN, HDAC1, BBS1, TRPC4, GRM4, ROCK1, CHRNB2, PFN1, GNGT1, RAP2A, UGCG, GRID2, CPNE9, PLAA, TLR7, GABRA1, PAK4, RGMA, RP1, SLIT3, ADCY1, EPHA7, B4GALT5, SPHK1, PLXND1, PARP6, PTPRK, SPG11, ROM1, TNR, CDH9, TIAM2, ROBO3, MEF2C, MAP2K4, UNC13A, PODXL2, FBXO31, GRIN3A, CACNB4, NUMB, MDM2, ADAM22, ST8SIA1, TRPV4, NCDN, SLC9A6, NUMBL, WASF3, ERC2, TULP1, ETV4, LYPLA1, POU4F1, NEFH, ARHGEF5, RAP1GAP2, CAMKK2, VAMP2, CLASP2, BCAN, CHN1, KIF3B, KDR, CLSTN3, CUX2, PCDH10, LGI1, TRAK2, MOG, ACHE, CACNA1A, ERBB3, FGF10, RTN4R, LZTS3, MAPT, CD44, ADCY6, SLC39A12, FEZF2, TWF2, LRRC4C, TAOK2, SLC9A5, TRPC6, IL18, PAK3, PACSIN1, NYAP2, PVALB, OPA1, RDH13, MYOC, RAB3IL1, SV2A, FOS, NFE2L2, HIPK2, GABRB2, ADORA2A, PRKCA, MFRP, RTN4, TLR2, LRRTM3, LASP1, S1PR3, TMOD2, AR, CAMK2A, SERPINI1, PBX3, NEU1, SCARF1, EPS8, NTN3, MEF2A, COL4A5, PPP2R5D, ICAM5, SUN2, GJB2, EZR, GDA, MATN2, PARD3, ID1, LRP8, EGR2, DSCAM, MEF2D, NLGN1, SYNDIG1, SEPTIN4, PLXNB3, RAB11A, CD93, HCN1, MFN2, SCN1A, APOE, HSPA5, NLGN3, COL4A1, PRICKLE2, LRRTM2, PIGV, DBNL, CRB2, GRIN1, VPS54, PLK2, LPAR1, CBLN2, HSP90AB1, TBC1D23, PRKCZ, AXIN1, PPP3CA, WNT5A, PIEZO1, NEUROD2, DCX, PLK5, CDK6, GRM1, PTPRZ1, TNK2, ATL1, LAMB1, CLMN, THY1, EFEMP1, HAPLN4, ARC, CCN1, ITGA6, PRNP, WLS, SARM1, HTR7, KDM1A, SMURF1, SEMA3B, KNDC1, SYP, RNF220, NLGN2, CCK, PTPRJ, ARX, CACNB2, PDLIM5, PLPPR4, NRCAM, PRPH, CDKL5, KCNJ2, MYH7B, FNBP1, MAP2K2, TBR1, IL15RA, MAP2K1, RBFOX2, RIMS2, GFRA2, GABRA5, FZD9, PRKG1, CTTN, TNC, NDNF, DLG4, SLC12A5, PTPRM, TTL, MAG, PIP5K1C, STXBP5, EZH2, CRHR1, GRM7, TH, RAB6B, LRP12, RAB33A, CLSTN2, ELAVL2, KATNB1, TCF7L2, SRGAP3, SYT3, SP4, KLK8, EGFL7, MSI1, IGSF9B, NTRK2, ADGRB3, COBL, DRD2, PLAT, NKX2-1, ITGB2, GPRIN1, EIF2B3, MAPK8IP1, CHRDL1, MBP, CFLAR, NSMF, ASPA, DNMT1, NRP1, ARHGEF28, SYT2, FGF13, YWHAG, TSKU, INSM1, MAPK1, RND1, TNFRSF21, CNTN4, ZDHHC2, EIF4G2, RTN4RL2, KLF9, SLITRK2, MARK1, EPHA3, TGFB2, PDIA3, ADGRL1, GABPA, NOG, PLPPR5, AMIGO2, ADAMTS3, EFNA3, GABRG2, PTPRS, P2RX7, TAMALIN, GNAO1, CSF1, CNR1, KANK1, TENM4, SCN4B, RORC, VAMP1, GAP43, APCDD1, LRFN2

Column: pone.0326305.s006.xlsx-Sheet1-Molecules
Genes (1512): PARK7, ALK, EPAS1, RARG, WNT10B, TIMP3, SINHCAF, TPD52L1, SFTPC, PORCN, PTPRB, RIPK2, MYH6, NANOS1, PANX1, NKX2-1, PIP5K1C, HBP1, PIEZO2, ARAP3, TRAF6, PPP1R9B, F2R, TSPAN32, PSMC2, HSPG2, WIF1, ERBB2, NOSTRIN, IGFBP4, KCNIP3, PARD3, CSDE1, RIN1, DNAI1, STIM1, EDIL3, RHO, ETS1, PIK3CG, CRMP1, MFN2, PAK3, DSE, SNX27, KRT18, PRCP, TRPM4, SCAP, ADRA2A, TAGLN2, VWF, CHFR, STC1, DUSP1, SLC2A5, PAQR3, TGFA, TNC, PTK2, RGS10, INHBA, NDRG2, BCL2L1, MAPK9, PLTP, COL1A1, PFN4, NEXN, PRR11, ANO6, PRKCZ, ADORA1, OSBPL8, PPP3CA, KALRN, TGM2, ARRB1, REST, CYBA, PFN1, CDH2, PLAGL1, NR2F1, CDH4, H2AX, MAP3K20, GALNT1, IFIH1, NDNF, STARD13, PHACTR1, PLCB2, MEDAG, MATK, ARHGAP32, LRP5, LDLRAD4, PIK3R5, ASTN1, SLIT3, CD53, CAMK2N2, ESAM, NFE2L3, ANXA2, SPATA13, FADD, TNFRSF12A, DUSP6, TWIST1, UNC5D, SMURF1, SAG, DPYSL2, SOX13, ADAMTS5, KRT5, SOX11, SLC38A1, TRIM46, ARX, SCNN1A, MMRN2, AKT1S1, LHX6, P2RX7, AKIRIN1, EBF1, CRH, RPL39, PTGES, HAVCR2, HDAC6, MCF2L, SPI1, S100A10, MYRF, RHBDF2, SERP1, MYO5A, HECW1, MAVS, SLC12A5, CNN3, EPOR, PTPRR, JUNB, MAP2K1, MELTF, SRGAP1, MCAM, PLCG1, BAG1, ATP2A2, MARK1, ENKUR, OCLN, SOX1, DSTN, KRT19, CDK14, FGFR2, SERPINE1, MAP3K5, LITAF, MSX2, BCAR3, SELENOK, ACO2, NDP, FTO, EIF4EBP1, HTR1A, MYO1B, GJB6, CCAR2, FGD1, CUX2, DPYSL3, MARCHF2, SHC3, CTNNA1, IGF2BP2, ORMDL3, NPTX1, ARID3A, COL6A1, TRAF3IP2, MBOAT7, DUSP3, CADPS, FHL2, TIRAP, CAMK4, ACAP3, NFAT5, ADAMTS13, TGFB2, ROBO4, GRM3, KLKB1, RPS19, ATP2B4, ITGB2, ACSL4, FAAH, STAT5B, IGF2R, FOXO6, NRP1, PRKG1, SDC3, FRK, CNTN2, NFATC4, SOS2, PAK2, MAPK11, NMI, PPP1R15A, HRH2, ADGRB1, SLC9A5, IDH2, COL3A1, ELK1, VAV2, TRPV6, DIRAS2, TPT1, SPAG6, RAB11FIP4, BLVRA, RTN4, PATJ, KLK6, RBFOX2, TYRO3, NOS1, RPS6KA3, JAG1, NDRG4, GLRX, NFKB2, NHERF2, ST3GAL6, MAPK12, C3AR1, GAS6, CCN3, PRKCG, FAS, MR1, L1CAM, SKAP1, MYO1G, TBC1D14, RPSA, FBXL19, SCPEP1, VSTM4, PTAFR, PTPRO, PKNOX2, CXCL12, BCL11B, LOXL2, RHOC, ARHGEF28, LRP12, RGS16, GFAP, CHD5, BCL9L, TGFB1I1, BBS4, INPP5D, MARCHF1, TAC1, EPHA4, QPCT, ANPEP, TSPAN33, ENTPD1, TLE6, DKK3, SLC5A5, PAPPA, CFH, ETV4, PPIP5K2, SLC8A1, SOX3, RNF7, TLR2, IGBP1, RIOK3, NUMBL, ST3GAL4, CAMKK2, ERG, MAP2, NAALADL2, NR2F2, BTK, KLF2, LRATD1, DACT2, ITGA8, SERPINH1, CLIC1, INPP4B, MALT1, ESR1, HTRA1, DMTN, GRIA2, CHST10, CHRM3, THBD, HSP90B1, TSPAN15, PPM1E, CDC25B, NOS3, LIMS1, ZAP70, DLC1, LAMA4, CCR5, TRIM37, SYNJ2BP, TCF7L2, SLC1A2, DGKZ, ZBTB16, TUBB4A, CHST1, NID1, COL4A1, KRT6B, RRAS2, GRP, CDH5, PCDH10, PON2, ATXN7L3, MBIP, APOE, ADARB1, PDCD4, WLS, PDGFB, MIEF2, EPHA1, PRKN, DOCK4, RAC3, IGFBP3, MAPK8IP3, PLXNA2, FBXW7, SEMA3E, NECTIN3, SPNS2, PLEK2, KCNK9, DNAH1, EIF4B, MYLK, MOG, BRD7, CAV2, AKAP1, TESC, NAV3, FA2H, RAP2A, NRP2, CD200, EFS, ARHGEF7, PLP1, CD44, PAX6, ONECUT2, PTPN1, PPP1R1B, PA2G4, PNOC, DNM1, PRKAA2, SPATA2, FHIT, RAPH1, TTLL1, GJC2, HDGF, PIK3R2, GAL3ST1, LAMA1, IL12A, GJA3, NEU4, KIT, PTPRF, EZH2, CPNE3, CD37, DUSP5, CSPG5, AOC3, SFRP2, SOX7, CTTN, SFTPA1, PRSS8, APBA3, LY96, TSPAN10, GNAZ, KMT5A, RIPOR2, DGKD, PLD2, USP27X, ENPP2, MCTP1, FBXL16, EGR1, CDCA7L, TFAP2A, NTN1, WWC1, PTPRT, PPIA, SLC34A2, TGFB1, S100A6, CALML3, BCAS1, ARHGEF4, ID1, ULK1, EIF3H, LRP8, ITPKA, FBXO2, TJP1, TACR1, CAT, FBXO44, TIPE2, THRB, SERPINF1, LCK, CERT1, CTSS, TIMP4, PIK3CD, FOXF1, SPARC, LIMK1, SSBP1, B4GALT1, B4GALT6, LIMS2, CEBPD, RAB3IL1, FIGN, MAPK10, DCLK1, SORT1, IL17RC, SYNE2, DLGAP4, STMN3, TNR, ADAM10, CD248, NR1H3, MAS1, GBA2, SH2D3C, DOCK10, CATSPERZ, RORC, DUSP4, SPP1, PEG3, WDR62, CYP2S1, PTPN3, ARPC2, KHDRBS1, CXCL14, FN1, HCLS1, STMN1, GNAI1, NR2E3, GNAQ, CLDN11, CORT, TKT, ASIC1, LURAP1, PAG1, HIC1, NOTCH4, CCL25, SLC1A3, FBLIM1, ATG16L1, GPR37, PRRX1, FOXG1, FES, CTBP2, NACA, CLEC14A, ACACA, ROBO3, EPHA3, SIGIRR, ROCK1, ADAMTS7, OBSCN, CCK, LPAR1, TRIP6, ITGBL1, NUAK2, MERTK, STING1, CAV1, PRR5L, AJUBA, DTL, PPARG, RBBP5, CMKLR1, CAPNS1, TNFAIP8, ARHGAP21, IER2, POSTN, SEPTIN4, VSTM5, ASH2L, GUCY1A1, GRK6, ATRN, LIMA1, S1PR2, AGAP2, KLF9, SERPIND1, SEMA7A, ATP6V1C1, POU3F2, ABHD2, S100A1, ZBTB17, DEK, DGKE, IGFBP6, CD6, S1PR1, SIVA1, MFNG, NUCLEOLIN, STK25, LDB2, MRTFB, PRKCE, FGF9, FOXD1, SST, FGF10, MDM2, GNA12, HPSE, TRIM2, NSF, PTPRJ, ARHGAP24, AUTS2, SCGB1A1, CORO1A, CTNNA2, ANLN, MAP3K1, ST8SIA4, SCHIP1, ITGA4, CTSB, MDGA2, EPHB6, CDC42EP3, DLG4, FRAT1, TRPC1, S1PR5, CFAP45, PIM1, BAIAP2, SDC1, HOMER3, LAG3, EFNA3, MEN1, FOS, DOCK5, BIN1, EFNA2, PLCD1, ADGRF5, KIF9, CAMK2N1, REPS2, JAK3, NFE2L2, TRPV4, SPARCL1, ITGB3, PTK2B, MC4R, COL4A2, POU4F1, WNT5B, KCNK2, PTPRU, RASGRF1, UNC5A, ACTA1, NCF1, TPPP, RIPK1, SORCS3, GPR161, CYGB, RHOB, NCF2, RAP1A, NXN, CAPN1, RAC2, GCNT2, BCL9, WNT5A, TCAF1, FMN2, ARHGAP15, GIPC1, RAB11FIP3, SUN2, HTT, TARDBP, SOX17, TUBB3, TBR1, BIN2, BACH2, GIT1, S100B, NRCAM, ADAM33, MGAT3, CACNA1E, ARHGDIB, NFATC2, USP29, TNS1, FSCN1, USP14, RAP1GAP, CLASP2, CHGA, UCHL3, ARL4C, LGALS3, FBXL2, GLO1, ALDH1A1, GLUL, MAP2K3, NOTCH3, MAP4K4, NKD2, ADRB1, SELENBP1, EPHA8, RNF5, IGFBP7, PDK4, RRAGB, FABP7, VIP, ADCYAP1, HK1, MSI2, ADCYAP1R1, ACKR3, SLC16A1, PGR, FCGR2B, CLU, PLD1, BMP7, PRNP, AHNAK, SGSM1, EGR2, CLDN10, E2F1, NPHP4, CDKN2A, DNAH11, RPS6KB1, TWF2, GRINA, KIF26A, HSPB1, NEU1, RFFL, TMBIM4, AHR, YAP1, CDK5, PFKFB4, GRK2, STK39, CARMIL2, PLA2G4A, PDE4B, CD93, IL15RA, RNF144B, PXDN, PDGFRB, ACE, TRPM2, SNAP23, PTGER3, MAP2K2, MEF2C, DCK, DRD5, PAX4, RAP1GAP2, SFRP1, UBAP2, ITGB5, HSPA8, DLL4, HTR6, CPEB1, PXN, BARX2, MGAT5, MRTFA, TUSC3, MTSS1, CLOCK, DIO2, PTPRH, VSIR, FSTL1, KCNMA1, FUT9, PLXNC1, CSF1, PAK1, ACVR1, MGLL, GADD45A, ITGA6, VTN, LPO, GSN, GLI2, CYP26A1, PCOLCE2, YBX1, CX3CL1, WNT4, GPLD1, INPP4A, ELN, GAD1, AKAP11, NCKIPSD, CDH13, CST6, PCDH1, SMAD5, FOXF2, SOCS7, TUBA1A, FST, RHOV, PALLD, DBNL, PLAUR, ATP7A, GAS2L1, PRDX6, TGFB3, CNTNAP2, OPHN1, F3, ACKR2, POU3F3, SH3PXD2A, BRINP3, PIK3CB, CSF3R, FAT1, FOXC1, UNC5C, MARVELD1, CTNNBIP1, CXADR, TYR, MAP2K4, IL1RAP, AGK, KIRREL3, PTPRA, CEMIP, ST3GAL3, CAMSAP3, PDE4DIP, RALA, HTR2A, TM4SF1, SENP7, BTG1, DPT, RPL13A, ST13, SORL1, CHP2, DEF6, GAP43, LGR6, TRIB1, CELSR3, KCNB1, SMO, ETV1, STAB1, CSPG4, LBX1, DRD2, FLT1, FAM107A, NPTX2, GOT2, LAMB1, ADAM19, SLC12A6, LAMA3, VPS18, IRS1, RAMP2, PIK3R6, SERPINE2, SHROOM2, BCAN, BMP6, CAST, HAPLN4, ICAM2, PTPRZ1, VCAM1, SLC2A10, RGCC, RHOU, PRKCB, RSPO3, PLEKHO1, SLC9A1, RASGRP3, LASP1, EDNRB, PTPRK, SOX18, KPNA4, LAMA2, SCN1B, ANGPT2, PPIF, NUPR1, CCN1, GPC1, TCAF2, SLC7A1, VAX1, ROBO2, LAMA5, CMTM5, DNAAF6, SLC35C1, COL9A3, PRUNE1, SNAP25, COPS5, LAMC2, DOCK8, SELPLG, RXFP1, RSU1, IRS2, TMOD3, SMAD4, LMO4, SLC2A1, CCDC141, RBP1, SIGMAR1, XDH, HMOX1, SPHK1, FOSL2, FGF5, RAPGEF3, IL18, RALB, GJB1, DRD4, BCAT1, NR4A1, NHERF1, MYADM, EZR, RIC8A, PLXND1, PROX1, DSC2, TPD52, ADAMTS1, ADORA2A, PREX1, INPP5K, ANXA1, RNH1, SIRPA, SEMA4C, MPP1, BIRC7, RAMP1, ANTXR1, ITGA7, PENK, SEMA6D, LTK, VIPR1, PTPRM, PPP3CB, PAK6, RPS6KA1, PDLIM1, PTBP1, TEK, RAB11FIP1, ANXA3, NCKAP1L, FAM114A1, IKBIP, YES1, EPHB3, DCC, MTCL1, MGP, HIF1A, SIAH2, PRKCA, EIF2AK2, YWHAZ, PFDN1, ZFYVE21, PACSIN2, TRPC6, SOX10, IL33, SCN2B, KCNA3, LIN28B, CDK5R2, ABCG1, CDH1, CLCN3, SRCIN1, LAMTOR2, USP33, AGER, EPHA2, KANK1, CHRNA7, SIX3, NOG, MAP2K7, BRCA1, MATN2, ARHGAP31, CTNNAL1, MCF2, ATG3, GATA3, DLX2, TLR7, OVOL2, SOCS2, MAPT, HRH3, AIMP1, ADGRE5, BDNF, NOD1, CERS2, ZMYND10, AIM2, ITPR1, SSH2, IGFBP5, TREM2, CLIP1, IL17RA, ADGRG1, POLB, ALCAM, CTSK, ROPN1L, RNF41, BCL10, TMEM8B, MEGF10, FYN, SLC35A3, PRSS27, IGFBP2, NDUFB2, SDC2, VEGFC, TYROBP, DOCK11, ADGRL3, SLIT2, VCAN, PPP1R14B, EFNB3, CHRD, USP4, WARS1, PRDX1, RASA1, TNFRSF8, THBS2, MXD1, OSR1, VDAC1, STON1, HDAC5, COCH, TIE1, ROR1, USP10, EIF3F, KLF6, DRAM1, MYLK3, P2RY2, DRD1, GLI1, TNS3, CADM1, ORAI2, ASB2, SLC39A13, ELF4, TSC22D3, FGD3, NOTCH2, CTBP1, BMP2, TIAM1, SEMA5A, RHOD, LRIG1, SFTPD, MLLT11, SLC9B2, TMTC3, RACK1, ENG, SNAI2, MYO1F, ST6GAL1, ANO5, CDK6, NFATC3, SGK1, ELF3, ADI1, LCP1, CDK5R1, SRC, FGF13, PTPN2, VAV1, PIP5KL1, TRIO, SLIT1, FRMD5, JAG2, OPA1, HSP90AB1, TLR3, OPCML, STAT6, GABBR1, CD4, MYO9A, MAPRE1, TRIM32, EMX2, RIN3, B3GAT1, LSP1, CRYAB, ASNS, MT-ND1, KISS1R, MYO5B, KDM2B, HEBP1, GNAI3, ZBTB18, GPT2, MGMT, MAPKAP1, RUNX2, LGALS1, WASF1, CAVIN2, PELI1, FOXJ1, P2RY12, THBS4, HADH, TTLL3, SKI, BAX, GPM6A, ADCY3, P4HA2, CLDN5, RADIL, SCG2, SH3BP1, CDKL5, APBB1, NUMB, DOCK3, OPRD1, CELF3, CCKBR, SORBS3, CX3CR1, MAP1B, HDAC1, ALDOA, ADAM15, ITGAL, ACTA2, SORD, EEF1A2, SGSM2, PCSK6, PGRMC1, TRIB2, EGR3, FOLR1, PRKD2, KDM1A, CDKN2C, AJAP1, SHH, TIAM2, CADPS2, ASB13, VSNL1, LDLRAP1, CDH11, PIK3R1, CARD9, MZF1, FGFR3, WASF3, ADORA2B, PKMYT1, GDI1, CAMK1D, EGFL7, NR4A2, PDIA3, MYO1E, DNMT1, PCDH15, PGF, CD151, TMEM201, MUC20, SRI, DPP4, ABCB4, INSM1, EIF3A, PLA2G5, PECAM1, PLXNB3, ACKR1, SATB2, HTR7, CDC42EP4, IL34, IGF2BP1, NDRG1, S1PR3, CFL1, NR3C2, AGT, RASGRP2, EIF3I, ELMO2, COL6A5, EGFL6, FLOT1, CHRM4, ACTC1, SEMA6A, NREP, CDH3, RIPOR1, ACVRL1, ADAM17, PARVG, MEF2D, EFEMP1, MME, THRA, RBMS3, ELMO1, GPSM3, SOX8, HK2, CCND1, HPGDS, KATNA1, TBX3, CAPN2, FNDC3B, PMEPA1, NPY, STK3, PDPN, RRAS, ASCL1, RAPGEF4, EPS8, PLAT, CD38, PRC1, RAG1, DCX, DLX1, GALNS, EHMT2, CEBPA, RBP3, ARHGEF5, BID, DPF3, UNC5B, FLT4, BHLHE40, NCDN, E2F5, VGF, GUCY1B1, COL11A1, SPOCK3, SORBS1, HSPA5, MTUS1, DEPTOR, ALKBH5, PODXL2, JAM3, GPC3, SPRY4, KLF5, FCER1G, EMP1, RAMP3, PARVB, SMOC2, WIPF1, DNMBP, CLCN4, PDGFC, FERMT3, NR3C1, PTH1R, EMC10, HMGCL, KPNB1, ST3GAL5, HGF, PTGDS, DRC5, TBC1D24, SREBF2, MYH10, SLC7A11, BAG3, DNAH5, PDLIM2, BLNK, TNIK, ADIPOR1, CERK, CNTN1, APLN, MBP, STK35, MAPK8, IVNS1ABP, CATSPER2, FLRT2, CDKN1B, MYOC, APOD, SIRT7, ADRB3, RYK, EPHB1, MICAL2, AXL, GJB2, STIL, ZYX, PKP2, SOD3, LATS1, FABP5, PPT2, NAB2, PLAAT3, RELN, MINK1, STAT1, HTATIP2, ING2, RANBP3L, MRC2, MTAP, EIF3E, AR, SOD1, LYN, FBLN2, MRPL52, CBX7, SYNM, MAPK1, DTX1, GNAO1, RGS5, MYO6, KIF26B, NGFR, APLNR, PLPP3, MITF, PMP22, CFAP65, GPR34, LZTS2, AQP5, PER1, CATSPERD, GLRB, AMBRA1, BMPR1A, KCTD5, FAF1, CTSH, ALDH2, DLG2, PAK4, SMAD7, VEGFD, CNR1, BBS1, TAB2, WNT7A, PLCG2, CASP1, TMTC1, ITGA2, PSMD10, SNCA, WDR26, CNP, VIM, DLGAP1, PLEKHG3, CARMIL1, SEMA4A, PLCL1, OPA3, VASH1, NTRK3, CSF1R, RASGRP1, KDR, GPER1, NR2E1, IKZF1, KCNN3, USP2, THY1, BCAM, ITGB1, EPHB2, TGFBR2, COL13A1, PPARGC1A, C1QL3, UNC13B, SEMA3B, CALCRL, FOSB, FAP, ERC1, CD14, ZFP91, TBL1XR1, PIGR, ATG12, DGKA, CDKN1A, NTRK2, TOB1, MAP3K12, CHL1, TNK2, DDHD1, WASF2, LEF1, TRPV2, SKAP2, OR51E2, SEMA3C, VAMP3, LRRC32, STK26, LGR4, ARHGEF6, DDR2, CD34, HRH1, SGPP2, CAMK1, NLGN1, TNFRSF19, SH2B3, GPR173, DDB2, TMEFF2, FBXO41, DRC7, VGLL4, ITGA9, ITGB4, IL10RA, ODAD3, GRIA3, TNFRSF21, RHOA, ERBB3, TCIRG1, CCDC39, TDRP, ADGRG6, COL4A3, GLUD1, DLK1, PTGS2, SATB1, HERC3, SEPTIN9, IGSF8, ARRB2, DMP1, SHC1, KCTD9, S100A14
